Paper: PMC12759035
Source: Rummagene, which extracts columns of genes from supplementary tables. Genes are given as human symbols even where the study used another organism, and not in the table's order.

Column: HUMU-2026-5239482-s002.xlsx-Table_S2_chromosome_6_HI_genes-Unnamed_1
Genes (121): UST CUL9 TEAD3 GABBR1 SOBP PPP2R5D SYNGAP1 TCP1 RREB1 CDC40 SENP6 PRDM1 HSP90AB1 TUBB2A TUBB EZR ESR1 CCND3 TRIM27 CDYL RNF8 TFAP2B TNFAIP3 PTPRK AMD1 BACH2 EPB41L2 SIM1 PHF1 EPHA7 TCF21 PDE10A E2F3 SRSF3 KIF13A COL12A1 TULP4 ASF1A MAP3K4 L3MBTL3 PNISR RPS18 QKI ATXN1 UTRN C6orf62 TBP TFAP2A HSF2 TBX18 REV3L PLAGL1 TAB2 MYB FYN BMP6 MAP3K7 BRPF3 IGF2R BAG6 STXBP5 DAAM2 RUNX2 SYNCRIP DLL1 MDGA1 PHF3 PSMB1 RANBP9 MAP3K5 SOX4 PPP1R10 GMDS NUP153 POU5F1 CCNC TFAP2D REPS1 FBXO5 GRIK2 FOXO3 OLIG3 RIMS1 PPARD CDC5L ZFAND3 PRP4K HDAC2 NRN1 TRERF1 ZBTB2 SCUBE3 BRD2 NFYA PHIP HIVEP1 PTK7 HEY2 SCAF8 FOXC1 FOXP4 CSNK2B UBR2 TUBB2B BEND3 ZNF292 EDN1 DST JARID2 WTAP LATS1 SRF ADGRB3 NR2E1 ARFGEF3 ATG5 DSP ARID1B HIVEP2 TRIM39 XPO5
